Paper: PMC5355666
Gene lists read by software from the paper's tables and supplementary files (Rummagene). Names were converted to human gene symbols, whatever the organism studied; row order is not kept.

Column: or-37-01-0010.nxml--Gene
Caption: Selected genes (**Table V**)  The significant genes after Bonferroni correctionMMP9MAP3K8TP53SOS1FOSIL6TNFEGFRVEGFAMAPK12
Genes (10): EGFR, FOS, IL6, MAP3K8, MAPK12, MMP9, SOS1, TNF, TP53, VEGFA
